Paper: PMC2650004
Source: Rummagene, which extracts columns of genes from supplementary tables. Genes are given as human symbols even where the study used another organism, and not in the table's order.

Column: v1.xml-Table_3-Genes_in_AGS-Only_Region
Genes (12): ANKEF1, BTBD3, HAO1, JAG1, LAMP5, MKKS, PAK5, PLCB1, PLCB4, SLX4IP, SNAP25, TMX4
